Paper: PMC9595096
Gene lists read by software from the paper's tables and supplementary files (Rummagene). Names were converted to human gene symbols, whatever the organism studied; row order is not kept.

Column: 11227_2022_Article_4869.nxml--Number; 11227_2022_Article_4869.nxml--Function
Caption: in this section is divided into three groups for comparative experiments in dimensions 30, **5**  Comparison of the convergence accuracy with other algorithms on the benchmark functionF1Std50100F2F3F4F5F6F7F8F9F10
Genes (8): ATP5PF, F10, F2, F3, F5, F7, F8, F9
